Paper: PMC12374820
Source: Rummagene, which extracts columns of genes from supplementary tables. Genes are given as human symbols even where the study used another organism, and not in the table's order.

Column: ijbsv21p4834s4.xlsx-Sheet1-Gene
Genes (70): KRT10, ATP5F1A, FYCO1, KRT77, LYZ, HNRNPF, TOP3A, DCD, RBMS2, RACGAP1, DLST, CBX5, ANXA2, RBFOX1, HNRNPM, NEURL4, KRT5, RPA1, KRT8, TXN, KRT2, H4C11, PTBP1, TRIM29, DSG1, OGDH, DSP, KRT13, KRT14, DBT, SLC3A2, DLAT, GRIN2D, KRT80, YBX1, DIRAS2, HNRNPH1, PCDHAC2, ACTB, SSBP1, ETFA, ST3GAL5, LTF, LCN1, SBSN, KRT6A, JAKMIP3, HRNR, HSPD1, CLPP, RBM14, KRT9, TUBA1C, TMPRSS13, RALY, FLG2, ASXL3, MCCC1, ARG1, KRT16, HNRNPH3, ACACA, EEF1A2, PHB2, KRT1, PC, PCCA, MCCC2, H3-3B, PCCB
